Paper: PMC4623162
Source: Rummagene, which extracts columns of genes from supplementary tables. Genes are given as human symbols even where the study used another organism, and not in the table's order.

Column: NIHMS62964-supplement-Supplementary_Table_7.xlsx-CD2_response_DOWN-CD2_response_DOWN
Caption: transcriptome of CD8 T cells exposed to persistent stimulation with and without CD2 signaling (**Supplementary Table 7**)
Genes (88): ABAT, APBB2, APP, ARHGAP31, ATP6V0A1, BCL2L11, CAVIN3, CCL22, CD109, CD82, CD83, CLIC5, CLNK, CRLF2, CRTAM, CXCL13, DUSP2, DUSP4, EDARADD, EGR2, ELAPOR1, FCER1G, FGGY, GK, GNG4, GNG8, GRAMD1B, GRAMD4, HNF1B, ID3, IFITM10, IGF1, IKZF4, IL1A, IL3, JARID2, LGALSL, LRRC32, LTA, MBOAT7, MICAL2, MLLT11, MTSS1, MYO1D, NAPSA, NFAT5, NR4A1, NR4A2, NR4A3, NT5E, NTRK1, PDGFA, PHEX, PLAGL2, PLEKHA1, PLEKHA7, POU2AF1, PPARG, PTGFRN, PTGIR, PTGS2, RDH10, REL, REPS1, RGCC, RGS16, RHOB, SEMA4A, SGPP2, SH2D2A, SH3BGRL2, SMOX, SNX9, SPIRE1, SUOX, TGIF1, TIE1, TNFRSF9, TNFSF4, TRAF1, TSPAN2, VDR, XCL1, XYLT2, ZBTB32, ZC3H12B, ZNF704, ZSWIM6

Column: NIHMS62964-supplement-Supplementary_Table_7.xlsx-CD2_response_UP-CD2_response_UP
Caption: transcriptome of CD8 T cells exposed to persistent stimulation with and without CD2 signaling (**Supplementary Table 7**)
Genes (40): ACY3, ADA2, ANKEF1, ARMC2, ARRDC3, ATP12A, CCR1, CNR2, CYSLTR2, GALNT3, GIMAP7, GPR68, HLA-DOA, HLA-DQA2, IL7R, ITGAM, KLRB1, MYBL1, PDLIM1, PHGDH, PLAAT4, PLAC8, PLCG1, PTGDR, RCBTB2, SAMD3, SAMHD1, SCARB2, SEC31B, SLC4A10, SMPD3, SPNS3, STOM, SYNE2, TC2N, THEMIS, TMEM71, TTC22, TXNIP, YPEL1

Column: NIHMS62964-supplement-Supplementary_Table_2.xlsx-aav8turquoiseprobes-Gene_Symbol
Caption: outcome but not activity, and were co- correlated (Fig. 1E) despite being mutually exclusive (**Supplementary Table 2**)
Genes (1393): A1CF, AAAS, AASDHPPT, ABCA1, ABCA12, ABCB7, ABCC10, ABCC12, ABCE1, ABCF2, ABI1, ABI3, ACLY, ACOX1, ACOX2, ACP1, ACRV1, ACTL6A, ACTN4, ACTR10, ACTR3, ACTRT1, ACVR1B, ACYP1, ADAM23, ADAR, ADD3, ADH4, ADPRH, AFDN, AGO4, AGPAT3, AGXT, AHNAK2, AIMP1, AIMP2, AKAP11, AKAP8, ALAS1, ALDH3B1, ALDH4A1, ALDOC, ALG2, ALG5, ANKRD11, ANKRD36B, ANXA1, ANXA8, AP1G2, AP2M1, AP3M1, AP3M2, AP3S2, AP4M1, APMAP, APOL1, APOL3, APTX, AQR, ARCN1, ARF4, ARF6, ARFIP1, ARHGAP15, ARHGAP4, ARHGAP45, ARHGDIA, ARHGDIG, ARID3A, ARIH1, ARIH2, ARL3, ARL6IP1, ARL6IP4, ARL6IP5, ARPC1A, ARPC5, ART5, ASCC1, ASF1A, ASF1B, ASNS, ASPH, ASXL1, ATF6, ATF6B, ATF7IP, ATG12, ATG3, ATL2, ATM, ATP2C1, ATP5F1A, ATP5F1B, ATP5F1C, ATP5MC2, ATP5PB, ATP5PD, ATP6V1C1, ATP6V1C2, ATP6V1G1, ATP6V1G2, ATP8B1, ATXN3, AVL9, AVPI1, AXL, AZIN1, B3GALNT1, B3GNT5, B4GALT3, B4GALT6, BABAM1, BAG5, BANF1, BAP1, BAZ1A, BCAN, BCAP31, BCAS2, BCCIP, BCL2L12, BCL2L13, BFAR, BID, BIK, BIRC6, BMX, BPIFB2, BPIFC, BPY2, BRCC3, BRD8, BRMS1, BSG, BTBD3, BTBD9, BTLA, BTN3A1, BTN3A2, BUB3, BUD23, BZW1, C1GALT1, C1GALT1C1, C1QA, C3, C5AR1, C6orf15, C6orf62, CACFD1, CACNA2D3, CAMK2B, CAMLG, CAMTA1, CAPS2, CAPZA1, CARD8, CASC3, CASP4, CASP7, CASP8, CAST, CBX3, CCDC90B, CCIN, CCNDBP1, CCNH, CCNL1, CCNT2, CCT2, CCT3, CCT5, CCT6A, CCT8, CD248, CD27, CD33, CD37, CD3E, CD44, CD48, CD8A, CD8B, CD99, CDC23, CDC42SE2, CDC5L, CDH23, CDK5RAP3, CDK7, CDKN1A, CDKN2B, CEACAM21, CEACAM4, CEBPA, CELA3A, CELSR3, CENPH, CEP170B, CEP68, CES1, CETN1, CFAP20, CFDP1, CGGBP1, CHCHD5, CHD6, CHFR, CHMP2A, CHMP4A, CHRNB1, CHST12, CIB1, CIC, CILK1, CKLF, CLASRP, CLCN5, CLDN6, CLDND1, CLEC1B, CLEC2B, CLEC2D, CLGN, CLIC2, CLIC4, CLK4, CLNS1A, CLVS2, CMTM3, CNDP2, CNNM1, CNOT2, CNOT7, CNOT9, CNPY2, CNTN3, COA4, COCH, COL27A1, COL5A2, COLEC11, COMMD1, COMMD5, COPB1, COPB2, COPG1, COPS3, COPS4, COQ2, COX15, COX8A, CPLX4, CPM, CPSF2, CPSF3, CPT1B, CRIPT, CRYZ, CS, CSAG1, CSDE1, CSE1L, CSF1R, CSGALNACT2, CSNK1A1, CSNK2A1, CSNK2A2, CTNNBL1, CTNND1, CTSC, CTSW, CTSZ, CUL1, CUTC, CWC15, CXCL8, CXCR6, CXXC1, CYC1, CYFIP2, CYLD, CYRIB, DAB2IP, DAP3, DAXX, DBI, DCAF6, DCC, DCLRE1C, DCTN6, DDB1, DDX1, DDX18, DDX19B, DDX24, DDX27, DDX39A, DDX47, DDX5, DDX50, DDX52, DDX55, DDX6, DECR1, DEDD, DENND2A, DGUOK, DHPS, DHRS1, DHX38, DLAT, DLD, DMPK, DNAH10, DNAJA1, DNAJA2, DNAJB6, DNAJC15, DNTTIP2, DSEL, DSTN, DUS1L, DUSP11, DUSP3, DYNC1LI2, DYNLL1, DYNLT1, EAPP, EBAG9, EBF2, ECD, ECE2, ECH1, EDF1, EEF1E1, EFTUD2, EIF1B, EIF2AK1, EIF2B3, EIF2S1, EIF2S2, EIF3I, EIF3J, EIF3M, EIF4B, EIF4E, EIF4G2, EIF5, EIF5A2, EIF5B, EIPR1, ELAVL4, ELF1, ELF2, ELOB, ELOVL3, ELP1, ELP2, EMC1, EMC2, ENSA, ENY2, EPB41L3, EPB42, EPHB6, EPO, EPRS1, EPS15, ERCC3, ERCC5, ERG28, ERMAP, ERP29, ERP44, ESR2, ETFA, EVI2A, EXOC3, EXOSC1, EXOSC8, F12, F2RL3, FABP5, FADS1, FADS2, FADS3, FAF2, FAM135A, FAM216A, FARSB, FASN, FASTKD2, FBP1, FBXO3, FBXO4, FBXO8, FCGR2A, FCN2, FDFT1, FEM1B, FERMT3, FES, FGFR1, FKBP1B, FKBP9, FLT3LG, FMR1, FNBP1, FOLR2, FOXI1, FOXN3, FRAT1, FRG1, FRZB, FSCN2, FTSJ3, FUBP1, FUNDC2, FXR1, FXYD6, FYB1, FYN, FZD1, FZD6, FZD8, G3BP1, GAL3ST2, GALK2, GALT, GART, GATAD2B, GATD3, GBP1, GBP2, GBP3, GBP5, GCGR, GCN1, GDI2, GEMIN6, GFM2, GGNBP2, GID8, GIMAP2, GIMAP5, GIMAP7, GIT2, GLRX, GLS, GMPR, GMPR2, GNA13, GNAS, GNB1, GNG10, GNG2, GNL2, GNLY, GNPAT, GOLGA4, GOSR1, GOSR2, GOT2, GPATCH8, GPBAR1, GPBP1L1, GPNMB, GPR137B, GPR18, GPR55, GPR65, GPR82, GPRC5C, GRINA, GSDMB, GSKIP, GSN, GSTM3, GSTM5, GTF2H1, GTF2H2, GTF2I, GTF3C4, GTPBP2, GTPBP4, GUCY1A1, GZMA, H1-5, H2AB3, H2AZ1, H2BC5, H3C1, HACD3, HADHA, HAO1, HARS1, HARS2, HBP1, HBS1L, HCLS1, HDAC1, HDC, HEATR5A, HELZ, HEMK1, HEXA, HGF, HGFAC, HIBCH, HIF1A, HIGD1A, HIPK2, HLA-C, HMGB1, HMGCL, HMGN3, HMGN4, HMOX2, HNRNPA2B1, HNRNPAB, HNRNPC, HNRNPH1, HNRNPH2, HNRNPK, HOXA10, HPS6, HRH4, HSD17B11, HSD3B2, HSP90AA1, HSPA8, HSPB1, HSPBAP1, ICA1, ICAM2, ID2, IDE, IDH3B, IDH3G, IER2, IER3IP1, IFI16, IFI44, IFNAR1, IFT88, IGF2, IK, IKZF5, IL10RA, IL18, IL1B, IL1RN, IL22, IL26, IL3RA, IL9, ILF2, IMMT, IMPA2, ING3, INHBE, INIP, INPP5A, INPP5B, INPP5E, INSL6, IPO9, IQGAP1, IRF5, IRF9, ISCA2, ITGA2B, ITGA5, ITGAE, ITGB1, ITPKA, ITSN2, JPT1, JUP, KARS1, KAT2A, KAT6A, KCMF1, KCNAB3, KCNC1, KCNK10, KDELR3, KDM4C, KDR, KIAA0040, KIAA0753, KIAA1191, KIDINS220, KIF2A, KIFAP3, KIN, KIT, KLC2, KLF3, KLF4, KLK2, KLK3, KLRG1, KLRK1, KPNA1, KPNA2, KRR1, KRTAP4-3, LAMP2, LAMTOR3, LARS1, LAT, LBR, LCK, LCMT1, LDHA, LENG8, LGALS8, LHFPL2, LIN52, LIN7A, LIN7C, LIPH, LITAF, LPIN2, LRCH1, LSM10, LSM6, LUC7L3, LY9, LYPLA1, LYPLAL1, LYRM2, M6PR, MACF1, MAGEB4, MAGED2, MAP1LC3B, MAP3K12, MAP4K4, MAPK1IP1L, MAPKAPK5, MAPRE1, MAPRE2, MARCHF6, MARF1, MARK3, MAT2A, MATR3, MBD2, MBNL1, MCEE, MCFD2, MCHR1, MCL1, MCM3, MDH1, MDM4, ME3, MEA1, MED28, MED31, MEIS1, MESD, METAP2, METTL3, MFAP1, MFN2, MGA, MIER1, MKKS, MKRN1, MMP19, MOB4, MPC1, MPHOSPH10, MPHOSPH8, MPIG6B, MPPED2, MPV17, MPZL2, MRM2, MRPL10, MRPL15, MRPL17, MRPL2, MRPL21, MRPL24, MRPL32, MRPL36, MRPL42, MRPL43, MRPL45, MRPL48, MRPL50, MRPL51, MRPL57, MRPL9, MRPS10, MRPS14, MRPS18B, MRPS18C, MRPS31, MRPS5, MRPS7, MRPS9, MSANTD4, MSL3, MSMO1, MSN, MSR1, MT-CO1, MT2A, MTCH2, MTDH, MTHFD1, MTHFD1L, MTHFS, MTIF3, MTMR9, MTRF1, MXI1, MYH9, MYL6, MYO7B, NAP1L1, NAPG, NARS1, NASP, NBR1, NCBP2, NCKAP1L, NCOA3, NDRG3, NDUFA10, NDUFA12, NDUFA3, NDUFA6, NDUFA9, NDUFB5, NDUFB7, NDUFB8, NDUFS8, NEDD1, NEDD9, NELL2, NEMF, NEUROD4, NFATC3, NFE2L2, NFIB, NFKBIE, NGLY1, NHP2, NIFK, NIPAL3, NIPBL, NIT2, NKX3-2, NLK, NLRC5, NLRP10, NLRP12, NLRX1, NME1, NME2, NMRAL1, NOCT, NOL4, NOLC1, NOP10, NOP56, NOP58, NOTCH1, NPFF, NPFFR2, NPHP1, NPRL2, NRAS, NRDC, NRG1, NSG1, NSL1, NT5E, NUCKS1, NUCLEOLIN, NUDT14, NUDT15, NUDT5, NUFIP1, NUP107, NUP155, NUP98, NXF1, OAS2, OAT, ODF2, OGA, OLA1, OPA3, OPTN, OR1C1, OR1D5, OR2M4, ORAI2, OSBPL9, OSER1, OSGEPL1, OSGIN1, OSTF1, OTOA, OXCT1, P2RY1, P2RY10, P2RY2, PAF1, PAFAH1B1, PAK1IP1, PAN2, PARK7, PARP1, PARP4, PATE1, PAWR, PCCA, PCK2, PCNP, PCNT, PCSK7, PDCD10, PDHA1, PDK4, PEA15, PFDN1, PGAM2, PGBD2, PGGT1B, PGK1, PHC3, PHF20, PHKA2, PHYHIP, PI4K2B, PIGC, PIGF, PIGH, PIGK, PILRB, PITHD1, PKD1L1, PLA2G12A, PLA2G15, PLA2G4A, PLAGL2, PLEC, PLEKHG1, PLEKHO2, PLGRKT, PLRG1, PLS3, PLXNB2, PNKD, PNPT1, POGLUT1, POLD1, POLE3, POLR1C, POLR1G, POLR1H, POLR2B, POLR2C, POLR2G, POLR2K, POLR3B, POLR3K, POMP, PON1, POPDC2, POU2F2, PPID, PPIE, PPIG, PPIL4, PPP1CB, PPP1R9A, PPP2R1B, PPP2R5A, PPP2R5C, PPP2R5D, PPP3CA, PPP6C, PRDX2, PRICKLE1, PRKACB, PRKAG1, PRKCB, PRKCH, PRLR, PRMT1, PRMT2, PRPF3, PRPF4, PRPS1, PRPSAP2, PRRG1, PRSS35, PSEN2, PSMA1, PSMA3, PSMA4, PSMA5, PSMA6, PSMB2, PSMB3, PSMB5, PSMB6, PSMB7, PSMB9, PSMC2, PSMC4, PSMC6, PSMD10, PSMD11, PSMD14, PSMD6, PSME1, PSME3, PSME3IP1, PSRC1, PSTPIP2, PTDSS2, PTEN, PTGES, PTGFR, PTH, PTP4A2, PTPN2, PTS, PTX3, PUM2, PUM3, QSOX1, RAB11A, RAB18, RAB32, RAB3C, RAB3GAP2, RAB40B, RAB5B, RAB6C, RAB9A, RABGGTB, RAD51, RAD51C, RAD52, RAD9B, RAE1, RANGRF, RAP1B, RARA, RARS2, RASAL2, RBFOX2, RBL2, RBM11, RBM17, RBM23, RBM25, RBM39, RBM5, RBM6, RBMX, RBX1, RCHY1, RCL1, RCOR1, RDH11, RECQL, RELCH, RGPD8, RHCE, RHOA, RHOBTB1, RHOC, RIF1, RIPK2, RNASE4, RNASEH1, RNASET2, RNF11, RNF114, RNF13, RNF34, RNF4, RNF7, ROBO1, ROPN1, RPA1, RPF1, RPL15, RPL26L1, RPN2, RPP14, RPP30, RPP38, RPS6KB1, RPS6KB2, RRAD, RRAGA, RRM2B, RSU1, RTCB, RTF2, RTN1, RTN4, S1PR3, S1PR5, SACM1L, SAMM50, SAMSN1, SAP18, SAP30BP, SARNP, SARS2, SCAMP5, SCD5, SCML1, SCNM1, SCP2, SCYL3, SDCCAG8, SDHC, SDHD, SDR39U1, SEC14L4, SEC22B, SEC23IP, SEC24C, SEC61B, SEC63, SEL1L, SELENOT, SEMA3C, SEMA4D, SENP5, SEPTIN7, SERINC3, SERPINA4, SERPINB2, SERPINB8, SERTAD1, SET, SF3A3, SF3B1, SF3B3, SFT2D1, SGK1, SH2D1A, SH3BGRL, SH3BP5, SHMT2, SHOC2, SIM1, SIRPB2, SKAP1, SLAMF1, SLAMF6, SLC16A1, SLC16A8, SLC1A2, SLC1A5, SLC22A15, SLC25A12, SLC25A14, SLC25A5, SLC26A1, SLC2A12, SLC2A2, SLC2A9, SLC35D2, SLC37A2, SLC37A3, SLC38A2, SLC44A1, SLC4A1AP, SLC6A6, SLC71A1, SLC7A6, SMAP1, SMARCE1, SMC1A, SMIM8, SMOX, SMTN, SNAP23, SNAPC3, SNAPIN, SNRNP200, SNRNP35, SNRNP40, SNRPB2, SNRPD3, SNU13, SNW1, SNX10, SNX21, SON, SORBS2, SORT1, SP100, SP110, SP140, SPATA6, SPDYE1, SPO11, SPP2, SPTA1, SPTAN1, SPTLC1, SRF, SRI, SRP19, SRP9, SRPK1, SRPK2, SRPRA, SRPRB, SRRM1, SRRM2, SRSF1, SRSF11, SRSF3, SRSF5, SS18, SSB, SSH2, SSR1, SSR2, ST13, ST3GAL1, ST6GALNAC2, ST8SIA4, STAG2, STARD7, STAT1, STAT4, STAT6, STIM1, STK17B, STK38, STOML2, STOML3, STON2, STRAP, STRBP, STRN4, STS, STT3A, STX8, SUCLG1, SUCO, SUGT1, SULT1B1, SUMO2, SUN1, SUPT16H, SYNE3, SYNGR1, SYNGR2, SYNPO, SYPL1, SYT2, TAAR8, TAB1, TACC1, TAF11, TAF12, TAF5L, TAF7, TAF9, TAF9B, TANK, TAOK3, TAP1, TAS2R45, TAX1BP1, TBC1D1, TBC1D22A, TBL1X, TBL1XR1, TBPL1, TBX18, TCERG1, TFRC, TGDS, TGFA, TGFB2, TGFBR1, TGM4, TGS1, THBS2, THOC3, THOC7, THYN1, TIAM2, TIMM13, TIMM17A, TIMM22, TIMM8B, TIMMDC1, TLE5, TLK1, TM2D2, TM4SF5, TMBIM4, TMC6, TMC8, TMED10, TMED2, TMEM123, TMEM131L, TMEM14C, TMEM187, TMEM200A, TMEM208, TMEM234, TMEM50B, TMEM59, TMEM60, TMPO, TMX1, TMX2, TNF, TNFRSF14, TNFRSF18, TNFRSF19, TNFSF8, TNK2, TOB1, TOLLIP, TOMM22, TOR1AIP1, TOR1B, TOR2A, TOR3A, TOX4, TP53, TP53BP1, TPR, TRA, TRA2A, TRA2B, TRAFD1, TRAPPC2, TRAPPC4, TRB, TRIM22, TRIM34, TRIM36, TRIO, TRIP12, TRMT1L, TRNT1, TRPS1, TRPV2, TSHR, TSHZ1, TSLIG1, TSN, TSNAX, TSPYL1, TSSK2, TTC29, TTC39A, TTC7A, TTF1, TTN, TUBB, TUBE1, TUBGCP2, TVP23B, TWNK, TXK, TXN2, TYRO3, U2AF1, UBA1, UBA3, UBAP1, UBE2B, UBE2D2, UBE2D3, UBE2G2, UBE2H, UBE2L3, UBE2L6, UBE2N, UBE2V1, UBE2V2, UBL5, UBR5, UCHL1, UCHL3, UFC1, UFD1, UGT2B17, ULK1, UNC119, UPP1, UQCRC2, UROD, USO1, USP11, USP12, USP14, USP18, USP35, USP47, UTP11, UXS1, VAMP5, VAMP8, VAPA, VDAC1, VDAC2, VDAC3, VEZT, VIT, VPS35, VPS4A, VTA1, VTI1A, WAC, WASF2, WDFY3, WDR20, WDR77, WNT5B, WRAP73, XBP1, XKR6, XRCC5, XRCC6, YEATS4, YME1L1, YTHDF1, YWHAZ, YY1, ZBTB16, ZBTB24, ZBTB25, ZBTB48, ZC3H13, ZC3H15, ZCCHC17, ZDHHC17, ZDHHC4, ZDHHC7, ZEB1, ZFAND6, ZFP36L2, ZFP91, ZKSCAN5, ZMYM5, ZMYM6, ZNF143, ZNF185, ZNF2, ZNF22, ZNF224, ZNF226, ZNF232, ZNF24, ZNF266, ZNF277, ZNF281, ZNF3, ZNF331, ZNF337, ZNF358, ZNF396, ZNF410, ZNF43, ZNF44, ZNF655, ZNF83, ZNF85, ZNF90, ZNF91, ZNHIT3, ZRANB2

Column: NIHMS62964-supplement-Supplementary_Table_2.xlsx-aav4_costim_blackprobes-Gene_Symbol
Caption: outcome but not activity, and were co- correlated (Fig. 1E) despite being mutually exclusive (**Supplementary Table 2**)
Genes (215): AAK1, ABCA5, ABCD2, ACSL6, ACTR6, ADPRM, AHCTF1, AKTIP, AMIGO2, AP3M2, ARHGAP15, ASAH2, ASNS, ATF1, ATF7IP2, ATIC, BBX, BCL11B, BCL2, BEX2, BLTP1, BPTF, BTLA, C12orf57, CAPN2, CBL, CCL28, CCNG1, CCR4, CCSER2, CD2, CD33, CD3G, CD40LG, CD69, CDC14A, CDC73, CEP128, CLIC5, CMPK1, CTBP1, CXCR4, DDX10, DDX24, DEFB106A, DENND11, DGKA, DIMT1, DLG3, DNAJC9, DOCK10, DPH5, DPP4, DRC2, EBAG9, EDN2, EIF3C, EIF3E, EIF4A2, ENO2, EPC1, EPHA3, ERG28, EZH1, FADS3, FAM162A, FBXO34, FHL1, FNBP4, FOXO1, FOXP4, GALNT3, GATA3, GCSAM, GPBAR1, GPR171, GPR183, GRPEL2, GSTM3, GTPBP8, HECA, HLA-DRA, HNRNPA1, HNRNPH1, HSF2, HTATSF1, ICOS, IFI35, IFT57, IL7R, INPP4B, ISG20, ITGA6, ITK, KAT2B, KCNMB3, KLF12, KLHDC2, KLHL28, KPNA5, KRR1, KRT71, KRTAP11-1, LEF1, LEPROTL1, LETMD1, LGTN, LINS1, LNPEP, LRIG1, LY9, MAD2L1, MAL, MALT1, MBNL1, MDFIC, MFAP3, MLLT3, MMAA, MOCS2, MRPL48, MRPS31, MYLK, NCBP2, NIP7, NIPAL3, NOP56, NOP58, NSD3, NUP160, NUP205, NWD2, OARD1, OLFM1, OXCT1, P2RY10, P4HTM, PAICS, PDE7A, PHC3, PHF6, PIBF1, PIK3R1, PIM1, PLA2G12A, POLH, POLR1E, POP5, PRDM2, PRKACB, PRKCQ, PSIP1, RACK1, RAD21, RAD54B, RALGAPB, RANBP2, RAPGEF6, RASGRP1, RBBP5, RBBP6, RBL1, RPL4, RPL5, RPS15A, RTTN, SH2D1A, SKI, SLAMF1, SLAMF6, SLC7A6, SOD1, SON, SRSF11, SRSF5, SRSF8, SSR2, STAMBPL1, STAT3, STIM2, STK4, STYX, SYNCRIP, TAB2, TAF9B, TBC1D4, TC2N, TECR, THAP12, THRAP3, TIA1, TMEM123, TMEM14A, TMEM245, TMF1, TP53BP1, TTC3, TYMS, UCN2, URI1, UTY, UXS1, VPS13A, VRK1, WBP2, WNT2B, ZNF292, ZNF331, ZNF43, ZNF431, ZNF639, ZNF655, ZNF831, ZNF91, ZNHIT3
